Paper: PMC6708195
Source: Rummagene, which extracts columns of genes from supplementary tables. Genes are given as human symbols even where the study used another organism, and not in the table's order.

Column: 12711_2019_488_MOESM6_ESM.docx-0-Symbl
Caption: variant, we genotyped 72 SNPs that were located in 11 genes (see Additional file **6**)  Additional file 6: Table S3. Information about the 73 SNPs selected and genotyped on the whole DLY population. Of the 73 genotyped markers, 31 marked with a grey line were derived from PRKAG3 re-sequencing data, and the other 42 SNPs adjacent to PRKAG3 were screened from online databases (e.g. the UCSC Genome Browser, NCBI and Ensembl), the literature and our own whole-genome sequence data of different European commercial pig breeds
Genes (10): VIL1, CNOT9, CFAP65, TTLL4, CYP27A1, PLCD4, ZNF142, PRKAG3, STK36, USP37
